Paper: PMC3105949
Source: Rummagene, which extracts columns of genes from supplementary tables. Genes are given as human symbols even where the study used another organism, and not in the table's order.

Column: 1749-8104-6-17.nxml--Gene_name
Caption: to less than 0.5% of the transcriptome. This corresponds to 111 endogenous genes (Table **4**)  Genes showing differential expression upon exposure to current + GFP and their fold changeMYH10RCBTB1BAZ1BZFHX3EP400GSPT1YLPM1ANKHD1-EIF4EBP3SGMS1MLLWACPITPNM3TNRC6BSMPD3EPN2CCDC88ALOC427360TLN2DGCR8LOC418437TMTC3NIPBLPTCHD1BEND7GNPTABSENP5NKTRFBXW8NISCHACPL2LOC429468KCNK5TBL1XUBE4BNTRK3MLL3ALS2PHIPPPP6R3SPENERC1TJP1ABCB11PRPF38BLRRN1IL17RDTXNL1CHD1USP40PLXNB218s rRNASPTBN1PCDH19PDCD6FZD7RASGEF1ANAV2EP300GLSATRXFAM130A2MDN1RPRD1AVCANARHGAP18JAG1BAZ2BHNRNPKCKAP5SYNE2ASPMPLA2G2EFIGNHERC2TMEM121SALL3TRAF3AKAP13RBM25LOC776927SONARHGAP17AKAP9VGLL4ZEB2LRP2Ube2r2UBAP2YTHDC1TRIOGUCY1A2LMO7PDZRN3SFRS18HMGA2PRTGFHOD3VCLSPINDLG1CACNG3DNTTIP1HUS1PSPHKCTDC7WNT3AEIF4A1EGFL7CIRBPBFSP1
Genes (102): CSRNP3, ZEB2, TRAF3, LRRN1, HERC2, SON, ANKHD1-EIF4EBP3, ERC1, TMEM121, SMPD3, PRTG, CACNG3, RCBTB1, FIGN, KCNK5, UBAP2, MYH10, TRIO, RASGEF1A, EP300, NAV2, BFSP1, PDZRN3, TMTC3, AKAP13, ATRX, GNPTAB, TLN2, PDCD6, BAZ2B, DGCR8, USP40, GUCY1A2, WNT3A, PITPNM3, TXNL1, DLG1, JAG1, SENP5, EIF4A1, TJP1, PPP6R3, SPEN, VCL, LMO7, ABCB11, GLS, ASPM, BEND7, CKAP5, HMGA2, GSPT1, PXYLP1, CHD1, MDN1, EPN2, FZD7, TNRC6B, NISCH, SGMS1, PNISR, UBE4B, HNRNPK, ARHGAP18, WAC, KMT2C, YLPM1, SPTBN1, EP400, SALL3, CIRBP, PSPH, FHOD3, SYNE2, BAZ1B, ALS2, EGFL7, PLA2G2E, ZFHX3, ARHGAP17, NKTR, PHIP, CCDC88A, KMT2A, LRP2, PCDH19, VCAN, IL17RD, NTRK3, VGLL4, PLXNB2, NIPBL, AKAP9, TBL1X, PRPF38B, YTHDC1, RPRD1A, RBM25, DNTTIP1, PTCHD1, FBXW8, HUS1
